Gene lists read by software from the paper's tables and supplementary files (Rummagene). Names were converted to human gene symbols, whatever the organism studied; row order is not kept.

Genes (1903): A2M, AAGAB, AASS, ABCA2, ABCA5, ABCA8, ABCA9, ABCB1, ABCC4, ABCC5, ABCC9, ABCE1, ABCG1, ABHD2, ABHD3, ABHD5, ABL1, ABLIM2, ABO, ACACB, ACAP3, ACBD6, ACER2, ACO1, ACO2, ACSL4, ACSS1, ACTB, ACTG1, ACTN1, ACTN4, ACVR1B, ADA, ADAM10, ADAM17, ADAM33, ADAMTS1, ADAMTS12, ADAMTS4, ADAMTS9, ADAMTSL3, ADARB2, ADCY1, ADCY3, ADCY4, ADCY5, ADCY6, ADD3, ADGRA3, ADGRD1, ADGRE2, ADGRF5, ADGRL2, ADGRL3, ADGRL4, ADH1B, ADIPOR2, ADIRF, ADK, AEBP1, AFDN, AFF4, AGAP2, AGFG1, AGMO, AGO2, AGPAT4, AGT, AGTPBP1, AHCYL1, AHCYL2, AHI1, AHNAK, AK3, AK4, AK5, AKAP10, AKAP13, AKAP6, AKR1C1, ALCAM, ALDH7A1, ALG9, ALKBH5, ALPK1, AMER2, AMOTL1, AMOTL2, AMPH, ANGPT1, ANGPT2, ANGPTL4, ANK2, ANK3, ANKAR, ANKH, ANKMY2, ANKRD11, ANKRD17, ANKRD33B, ANKRD36, ANKRD36B, ANKRD36C, ANKRD37, ANKS1B, ANLN, ANO10, ANO2, ANP32B, ANPEP, ANXA6, AP2A1, APBA1, APBB2, APC, APCDD1, APIP, APLP1, APOE, APOLD1, ARAP2, ARF1, ARFGAP3, ARFGEF2, ARHGAP1, ARHGAP10, ARHGAP12, ARHGAP26, ARHGAP28, ARHGAP44, ARHGDIA, ARHGEF12, ARHGEF6, ARHGEF7, ARID2, ARID3A, ARID4B, ARID5B, ARIH1, ARL13B, ARL15, ARL17B, ARL8B, ARMCX4, ARNT, ARNT2, ARRDC3, ARSG, ASAH1, ASAP1, ASCC1, ASH1L, ASPA, ASPH, ASTN2, ASXL1, ASXL3, ATAD2B, ATF3, ATF6, ATG4C, ATP10A, ATP11A, ATP13A3, ATP1A2, ATP1B2, ATP1B3, ATP2A2, ATP2B1, ATP6V0D1, ATP6V0E1, ATP6V1E1, ATP6V1G1, ATP8A1, ATP8B1, ATR, ATRX, ATXN1, AUH, AXL, AZI2, B2M, B3GALNT2, B3GNT2, B4GALT5, BACE2, BACH1, BAG3, BAZ1A, BAZ1B, BBS2, BCAM, BCAR1, BCAR3, BCAS1, BCKDHB, BCL2, BCL2L13, BCL6, BCLAF1, BCR, BHLHE40, BICC1, BICD1, BICRAL, BID, BIN1, BIRC6, BLTP3B, BMAL1, BMP2K, BMP6, BMPER, BMPR2, BNIP3L, BOD1L1, BOK, BRAF, BRD4, BRSK2, BRWD3, BSG, BTAF1, BTBD9, BTF3L4, BTG2, BTG3, BTNL9, C10orf90, C11orf58, C11orf96, C1QTNF1, C1QTNF7, C1R, C1RL, C2CD5, C7, C9orf153, C9orf72, CA2, CA4, CAB39, CACHD1, CACNA1C, CACNA2D3, CACNB2, CADM1, CADM2, CALCRL, CALM1, CAMK2D, CAMK2G, CAMTA1, CAPS2, CAPZA1, CAPZB, CARF, CARMIL1, CARNS1, CARS1, CASK, CASP4, CAST, CAT, CATSPER2, CBFA2T3, CBLB, CC2D2A, CCAR1, CCDC141, CCDC149, CCDC171, CCDC200, CCDC3, CCDC59, CCDC7, CCDC85A, CCK, CCN4, CCNC, CCNH, CCNL1, CCNT1, CCNT2, CCNY, CCT3, CCT4, CD164, CD22, CD44, CD59, CDC14A, CDC27, CDC37L1, CDC42BPA, CDC42EP2, CDC42EP4, CDC42SE1, CDH20, CDH6, CDIN1, CDK14, CDK17, CDK18, CDK6, CDKL1, CDKN1A, CDS2, CDYL2, CEBPB, CEBPD, CEBPZ, CECR2, CELF2, CEMIP, CEMIP2, CENPC, CEP128, CEP57, CERCAM, CERK, CFAP36, CFLAR, CGAS, CGNL1, CH25H, CHD1, CHD1L, CHD3, CHFR, CHIC2, CHLSN, CHN1, CHORDC1, CHST11, CHSY1, CHSY3, CLASP2, CLDN5, CLEC2D, CLIC4, CLIP1, CLK1, CLSTN1, CLSTN2, CLU, CLYBL, CMIP, CMSS1, CMTM8, CNGA1, CNKSR2, CNKSR3, CNN3, CNOT6, CNOT6L, CNTLN, CNTN1, CNTN2, CNTN6, CNTNAP2, CNTNAP4, COBL, COG6, COL14A1, COL18A1, COL1A2, COL21A1, COL24A1, COL4A1, COL4A2, COL4A3, COL4A4, COL4A5, COL5A2, COL5A3, COL6A2, COLEC12, COLGALT2, COPA, COPB2, COQ8A, COX4I2, CP, CPD, CPE, CPEB2, CPEB4, CPED1, CPLX1, CPM, CPNE1, CPNE8, CPQ, CPT1A, CREB3L2, CREB5, CREM, CRIM1, CRIP2, CRISPLD2, CRK, CROCC, CRPPA, CRY1, CSF1R, CSF3, CSMD1, CSNK1A1, CSNK1D, CSNK1E, CSRNP1, CSRNP3, CSRP1, CSRP2, CTBP2, CTDSPL, CTIF, CTNNA2, CTNNA3, CTNNAL1, CTNNB1, CTNND2, CUL1, CUX1, CYB5B, CYFIP1, CYP1B1, CYP4X1, CYP7B1, CYRIA, CYSLTR2, CYSTM1, DAAM1, DAAM2, DAB2IP, DACH1, DACH2, DAPK2, DARS1, DAZAP1, DCAF5, DCBLD1, DCLK2, DCN, DDB1, DDIT4, DDX18, DDX21, DDX24, DDX3X, DDX3Y, DDX5, DEAF1, DENND11, DENND1B, DENND2A, DENND2B, DENND3, DENND4A, DENND5A, DEPP1, DGKB, DGKD, DGKG, DHRSX, DHX36, DIDO1, DIPK1A, DISC1, DLD, DLEU7, DLG2, DLG3, DLGAP1, DLGAP2, DMD, DNAH11, DNAJA1, DNAJA4, DNAJB1, DNAJB2, DNAJB6, DNAJC1, DNAJC10, DNAJC15, DNAJC5, DNAJC6, DNAJC7, DNM2, DNM3, DOCK10, DOCK3, DOCK4, DOCK5, DOCK7, DOCK8, DOK6, DPF1, DRAM1, DSE, DST, DTNB, DTX3, DUSP1, DUSP16, DUSP5, DYNC1I1, DYNC2I1, DYRK2, DZIP1, EAPP, EBF1, EBF4, ECD, ECE1, ECM2, ECPAS, EDA, EDIL3, EDNRA, EDNRB, EEF1D, EEPD1, EFHD2, EFNA5, EFR3A, EGFL7, EGLN1, EGR1, EIF1, EIF2AK3, EIF3A, EIF3B, EIF3E, EIF3L, EIF4A1, EIF4E, EIF5B, ELAVL3, ELF2, ELL, ELL2, ELMO1, ELMOD1, ELOVL5, ELOVL7, EML5, EMP2, EMSY, ENDOD1, ENO1, ENO2, ENPEP, ENPP2, ENSA, ENTPD4, ENTREP2, EPB41L2, EPHX1, EPOR, ERBB4, ERG, ERMP1, ERO1A, ESR1, ESRRG, ESYT2, ETF1, ETHE1, ETS2, ETV1, EVL, EXT1, EYA1, FAM107A, FAM107B, FAM110B, FAM117B, FAM13A, FAM13C, FAM162B, FAM171A1, FAM193A, FAM219A, FAM241A, FANCL, FARP2, FAXDC2, FBH1, FBLIM1, FBXL4, FBXL7, FBXO28, FBXO34, FGD4, FGF1, FGF12, FGFR1, FGFR2, FHIT, FHL2, FHL5, FIGN, FKBP4, FLI1, FLNA, FLRT2, FLT1, FLVCR2, FMNL2, FMO2, FNBP4, FNDC3A, FNDC3B, FOLH1, FOS, FOSL2, FOXD1, FOXK1, FOXK2, FOXN2, FOXN3, FOXP2, FOXQ1, FRAS1, FRMD3, FRMD4A, FRMD4B, FRMD5, FRMD6, FRMD8, FRY, FRYL, FRZB, FSTL1, FSTL3, FUBP1, FUT8, FXR1, FYRD1, FYTTD1, FZD9, GAB1, GAB2, GABARAPL1, GABBR2, GABPB1, GABRB2, GABRE, GADD45B, GADD45G, GALK2, GALNT11, GALNT15, GALNT17, GALNT18, GALNT2, GALNT7, GAPDH, GAPVD1, GAREM1, GARNL3, GATAD2A, GBE1, GCC2, GCLC, GCNT2, GEM, GFAP, GFPT2, GGNBP2, GHR, GJA4, GLCCI1, GLCE, GLIS3, GLO1, GLRX3, GLYR1, GNAI1, GNAL, GNG11, GNG4, GOLGA4, GOLGB1, GON4L, GOSR1, GPBP1, GPBP1L1, GPC1, GPC6, GPHRB, GPI, GPM6A, GPM6B, GPRC5B, GPRC5C, GPRIN3, GPS2, GPX3, GRAMD2B, GRB10, GRB14, GRIA4, GRID2, GRINA, GRIP2, GRM3, GSAP, GSN, GUCY1A1, GULP1, GXYLT2, GYS1, H3-3B, HAPLN2, HAT1, HBP1, HCN2, HDAC5, HDAC9, HDX, HERPUD1, HES1, HES4, HEYL, HHIP, HIBADH, HIF1A, HIP1, HIPK2, HIPK3, HIVEP1, HIVEP2, HIVEP3, HLA-B, HLA-E, HLF, HLTF, HMGCLL1, HMGN3, HNMT, HNRNPA2B1, HNRNPF, HNRNPL, HNRNPU, HPRT1, HS3ST1, HSCB, HSP90AA1, HSP90AB1, HSP90B1, HSPA12A, HSPA1A, HSPA1B, HSPA4, HSPA4L, HSPA5, HSPA9, HSPB1, HSPD1, HSPE1-MOB4, HSPH1, HVCN1, IDE, IFI16, IFITM2, IFITM3, IFNAR1, IFNGR1, IFNGR2, IGFBP4, IGFBP5, IGFBP6, IGSF11, IKBKB, IL13RA1, IL15RA, IL17RA, IL18R1, IL1R1, IL1RAPL1, IL34, IL36R, IL4R, IL6ST, IMMP2L, INF2, INPP4B, INSR, INTS6, IPMK, IPO7, IQSEC3, IRAG1, IRAK3, IRF2BP2, ISG15, ISYNA1, ITGA10, ITGA11, ITGA4, ITGA6, ITGA7, ITGB5, ITIH5, ITPKB, ITPKC, ITPR1, ITPRIP, IWS1, JAG1, JAK2, JAKMIP2, JAZF1, JMJD1C, JUNB, KANK1, KANK2, KANK3, KANSL1, KAT2B, KAT6A, KAT6B, KATNAL1, KATNBL1, KCNAB1, KCNB1, KCNE4, KCNH8, KCNIP1, KCNJ8, KCNMA1, KCNQ3, KCNS3, KCNT2, KCTD1, KCTD20, KCTD8, KDM3A, KDM4B, KDM5A, KDM5B, KDM5D, KDM7A, KHDC4, KIAA0040, KIAA0232, KIAA0825, KIAA1217, KIAA1671, KIF13A, KIF5C, KIRREL3, KLF12, KLF2, KLF6, KLF7, KLF9, KLHL13, KLHL2, KLHL24, KLHL29, KLHL32, KLHL36, KLRD1, KMT2E, KPNA6, KRABD5, KSR1, L3MBTL4, LAMA4, LAMB1, LAMC1, LANCL1, LARGE1, LARP1B, LARP4, LARP4B, LASP1, LBH, LCAT, LDB2, LDHA, LDLRAD3, LDLRAD4, LDLRAP1, LEF1, LIMS1, LIMS2, LMBR1, LMBR1L, LMO3, LMO7, LMTK1, LNPK, LOXL2, LOXL3, LPCAT3, LPL, LPP, LRBA, LRFN5, LRMDA, LRP1B, LRP2BP, LRRC1, LRRC37A3, LRRC7, LRRFIP1, LRRK2, LSAMP, LTAP1, LTBP1, LUC7L, LYPLAL1, LZTS1, MACF1, MACROD2, MAFF, MAFK, MAGI2, MAGI3, MALT1, MAML3, MAN1C1, MAOA, MAP2, MAP2K1, MAP2K6, MAP3K13, MAP3K4, MAP3K5, MAP3K8, MAP4, MAP7, MAPK10, MAPK11, MAPK1IP1L, MAPKAPK2, MARCKS, MARK3, MARVELD1, MAST4, MB21D2, MBD3, MBD4, MBNL1, MBNL2, MBP, MCC, MCF2L2, MCL1, MCMBP, MCTP1, MCU, MDFIC, ME2, MECOM, MED13, MED4, MELTF, MERTK, METTL25, METTL8, MFGE8, MGAT5, MGMT, MIB1, MICAL3, MID1, MIDN, MINDY2, MIS18BP1, MITF, MLLT1, MLLT3, MMP16, MNDA, MOB2, MOBP, MOCS1, MOG, MON2, MORF4L2, MPP7, MPPED2, MRTFB, MSH2, MSI2, MSRA, MT-ND3, MT2A, MTA3, MTCH1, MTCL1, MTERF1, MTF2, MTHFD1L, MTMR1, MTR, MTREX, MTUS1, MTX2, MVB12B, MXI1, MXRA7, MYEF2, MYLIP, MYLK, MYO1B, MYO5A, MYO6, MYOCD, MYOM1, MYRF, MYRIP, N4BP2L2, NAA15, NAA16, NAA38, NAA50, NAALAD2, NAALADL2, NADK, NAF1, NALCN, NAMPT, NAP1L1, NAPA, NARF, NAV1, NAV2, NAV3, NAXD, NBEA, NBPF1, NBPF14, NBPF19, NCALD, NCAM1, NCAM2, NCKAP5, NDEL1, NDRG2, NDUFAF2, NDUFS2, NEBL, NECTIN2, NEMF, NEO1, NFASC, NFAT5, NFE2L2, NFIC, NFIL3, NFKB1, NFKBIA, NFKBIZ, NFX1, NGF, NGLY1, NHSL1, NHSL2, NID1, NID2, NIPBL, NKAIN2, NLGN1, NMD3, NMT1, NOP58, NOTCH3, NOVA1, NPAS2, NPAS3, NPAT, NPIPB13, NPIPB5, NPLOC4, NR1D2, NR2F1, NR2F2, NR3C1, NR3C2, NR4A2, NR4A3, NRDC, NRG2, NRXN1, NRXN3, NSD2, NSF, NSRP1, NSUN4, NT5DC1, NTM, NTMT1, NTN1, NTN4, NTRK1, NTRK2, NTRK3, NUAK1, NUBPL, NUDT9, NUP58, NUP88, NUP98, NXN, OBSCN, OLFM2, OPA3, OPCML, OPHN1, OR7C1, OSBPL5, OSBPL6, OSMR, OTULIN, P4HA1, PABPC1, PABPC4, PACS1, PACS2, PAG1, PAK2, PAK3, PALD1, PALLD, PALM, PALMD, PAM, PANK3, PAPOLA, PAPSS1, PARD3B, PARD6G, PARVB, PAWR, PCBP3, PCDH19, PCDH9, PCGF3, PCGF5, PCM1, PCMTD2, PCNP, PCNX1, PCSK5, PCTP, PDCD4, PDE10A, PDE1A, PDE1C, PDE3A, PDE4B, PDE4D, PDE4DIP, PDE6D, PDE7B, PDE8A, PDE8B, PDGFA, PDK1, PDK3, PDK4, PDLIM1, PDP1, PDS5A, PDS5B, PDXDC1, PDXK, PDZRN3, PECAM1, PELI1, PELI2, PER3, PEX5L, PFKFB3, PFKL, PGAP1, PGF, PGGHG, PGK1, PGR, PHACTR1, PHACTR3, PHC2, PHF10, PHF14, PHF20, PHF21A, PHLDA1, PHLDB2, PHLPP1, PI15, PI4KA, PIGU, PIK3C2A, PIK3CD, PIK3R1, PIP4K2A, PIP5K1A, PIP5K1B, PIP5K1C, PIR, PITPNA, PITPNC1, PITPNM1, PITPNM2, PKIG, PKM, PKNOX2, PLA2R1, PLAAT3, PLCB4, PLCE1, PLCH1, PLCL1, PLCL2, PLD1, PLEKHA2, PLEKHG3, PLEKHH1, PLEKHM2, PLEKHM3, PLIN2, PLOD2, PLP1, PLPP3, PLS3, PLSCR1, PLXDC2, PLXNC1, PMEPA1, PMM2, PNISR, PNPLA8, PNRC1, PODXL, POLR2B, POMP, POR, POU6F2, PPARD, PPARGC1B, PPCDC, PPFIA2, PPFIBP2, PPIL4, PPIP5K2, PPM1E, PPM1H, PPM1L, PPME1, PPP1R2, PPP1R21, PPP1R9A, PPP2R1B, PPP2R2B, PPP2R2D, PPP2R3A, PPP2R3C, PPP4R3B, PRELID2, PRELP, PREX2, PRIM2, PRKAA2, PRKACA, PRKACB, PRKAR1A, PRKAR2B, PRKD3, PRKN, PRKRA, PRLR, PRMT2IP, PRP4K, PRPF38B, PRPF8, PRPSAP1, PRR14L, PRR5, PRRC2C, PRRX1, PRUNE2, PSAP, PSD3, PSMB1, PSMC6, PSMD12, PTCH1, PTGDR2, PTGES3, PTMA, PTMS, PTN, PTP4A1, PTP4A2, PTP4A3, PTPN1, PTPN11, PTPN12, PTPN21, PTPN4, PTPRB, PTPRD, PTPRM, PTS, PTTG1IP, PUM1, PXDN, PXN, QDPR, QKI, QRICH2, RAB11FIP3, RAB1A, RAB21, RAB27A, RAB30, RAB31, RAB3D, RAB6A, RAB6B, RAC1, RAD51B, RADIL, RAF1, RAI1, RALGPS1, RANBP2, RANBP3L, RAP1A, RAP1GDS1, RAPGEF1, RAPGEF4, RAPGEF5, RARB, RASA3, RASGRF2, RASSF8, RB1, RB1CC1, RBAK-RBAKDN, RBBP7, RBFOX1, RBM17, RBM20, RBM25, RBM3, RBM39, RBM5, RBMS1, RCAN2, RCBTB1, RCL1, RCOR1, RCSD1, RDH10, RECQL, REEP3, REM1, REPS2, RERG, RERGL, RESF1, REV3L, RFTN1, RFTN2, RFX7, RGL1, RGL3, RGS4, RGS6, RGS7BP, RHEB, RHOBTB3, RHOC, RHOJ, RHOQ, RIF1, RIPK1, RIPOR2, RLF, RMDN2, RND3, RNF11, RNF114, RNF115, RNF138, RNF144A, RNF144B, RNF149, RNF150, RNF152, RNF220, RNF24, RNLS, RNMT, RNPC3, ROBO1, ROCK2, ROR1, RPGR, RPL37A, RPS6KA2, RPS6KA3, RPS6KB1, RPS7, RRAD, RRAGB, RRBP1, RSBN1, RSF1, RSPRY1, RSRC2, RSU1, RTN1, RUNX1, RUNX1T1, RUNX2, RUNX3, RXRA, S1PR3, SAFB, SAFB2, SAMD4B, SAMD5, SAMD8, SAMHD1, SAP25, SAT1, SBNO2, SCAF4, SCAI, SCARB1, SCD5, SCMH1, SCML1, SCRN1, SCYL2, SDCBP, SDK1, SEC14L1, SEC22B, SEC24D, SECISBP2, SELENOP, SEMA3F, SEMA5A, SEMA6B, SEMA6D, SENP5, SERPINB9, SERPINH1, SERPINI1, SERTAD2, SESN1, SESN3, SETD5, SFMBT2, SGCD, SGIP1, SGK1, SGK3, SGPL1, SGPP2, SH2D2A, SH3BGRL, SH3BP4, SH3BP5, SH3D19, SH3GL1, SH3GL3, SH3KBP1, SH3PXD2A, SH3RF1, SH3RF3, SH3YL1, SHC2, SHQ1, SHTN1, SIK1, SIK2, SIN3A, SIPA1L2, SLAIN1, SLC12A2, SLC16A1, SLC16A12, SLC16A6, SLC16A7, SLC19A2, SLC1A1, SLC1A3, SLC20A2, SLC22A3, SLC24A2, SLC24A3, SLC25A13, SLC25A16, SLC25A25, SLC25A32, SLC25A4, SLC25A42, SLC2A1, SLC2A12, SLC2A13, SLC2A3, SLC35F1, SLC36A4, SLC38A11, SLC39A14, SLC40A1, SLC44A1, SLC4A11, SLC4A4, SLC4A7, SLC5A6, SLC6A1, SLC6A13, SLC6A17, SLC7A1, SLC7A5, SLC8A1, SLC9A1, SLCO1A2, SLCO3A1, SLCO4A1, SLIT2, SLK, SLTM, SLX4IP, SMAD6, SMAD7, SMAP1, SMC5, SMCHD1, SMIM19, SMIM3, SMOC2, SMTN, SMURF1, SMYD3, SNAP23, SNED1, SNRK, SNX1, SNX25, SNX3, SNX9, SOCS3, SON, SORBS1, SORCS1, SORT1, SOX13, SOX6, SP4, SPACA6, SPARCL1, SPATA22, SPATA6L, SPATS2, SPECC1, SPEN, SPIDR, SPOCK1, SPOCK3, SPP1, SPRED2, SPRY4, SPTLC2, SQSTM1, SRC, SRCIN1, SREBF2, SREK1, SRGAP2C, SRGN, SRP54, SRSF3, SSH1, SSH2, SSTR2, SSU72, ST13, ST18, ST3GAL1, ST3GAL5, ST6GALNAC3, ST8SIA1, ST8SIA6, STAC, STAMBPL1, STARD13, STARD8, STAT3, STAT6, STC1, STEAP4, STIM2, STIP1, STK11, STK24, STK3, STK38, STK38L, STK39, STRAP, STX5, STX7, STXBP1, STXBP5, STXBP6, SUCLG2, SULF2, SUPT3H, SUPT6H, SUZ12, SVIL, SWAP70, SYNE1, SYNE2, SYNGAP1, SYNM, SYNPO2, SYTL2, TACC1, TACC2, TAF1, TAF15, TAF1D, TAGLN2, TAMALIN, TANK, TARBP1, TASOR2, TAX1BP1, TBC1D15, TBC1D22A, TBC1D23, TBC1D2B, TBC1D5, TBC1D9, TBK1, TBL1XR1, TBPL1, TBX15, TBX2, TBX3, TCAIM, TCF25, TDRP, TEAD3, TEF, TENT5A, TERF2IP, TESC, TESK2, TET1, TET2, TET3, TF, TFB1M, TFG, TFPI, TFRC, TGFB1, TGFBR2, TGM2, THBS1, THRA, THSD4, THSD7A, THSD7B, TIMM23B, TIMP1, TINAGL1, TIPARP, TJP1, TLCD5, TLE2, TLL2, TLN2, TM7SF3, TM9SF3, TM9SF4, TMC6, TMED5, TMEFF2, TMEM108, TMEM117, TMEM135, TMEM144, TMEM165, TMEM181, TMEM184B, TMEM273, TMEM38A, TMEM38B, TMEM45A, TMEM51, TMEM65, TMEM87B, TMF1, TMOD2, TMOD3, TMSB10, TMTC2, TNFAIP8, TNFRSF10D, TNFRSF1A, TNFRSF1B, TNFRSF21, TNIK, TNIP2, TNS2, TNS3, TOP1, TOX2, TP63, TPCN1, TPI1, TPM1, TPR, TPRG1, TPST1, TPT1, TPTEP2-CSNK1E, TRA2B, TRABD2B, TRAF6, TRAM2, TRERF1, TRIM2, TRIM37, TRIM4, TRIO, TRNAU1AP, TRPC4, TRPC4AP, TSC22D3, TSHZ1, TSHZ2, TSLIG1, TSPAN4, TSPAN5, TSPAN9, TTC23, TTC33, TTC8, TTLL11, TTLL5, TTLL7, TTN, TUBA1B, TUBB4B, TUBB6, TXLNG, UACA, UBA5, UBAP1, UBAP2L, UBASH3B, UBE2B, UBE2D3, UBE2H, UBE2K, UBE2V2, UBE3D, UBQLN1, UBR1, UBR2, UBR4, UBR5, UBXN2B, UBXN4, UFM1, UGCG, UGP2, UGT8, ULK1, UNC5C, UPB1, UPF3B, URI1, USP10, USP11, USP12, USP15, USP31, USP34, USP39, USP42, USP47, USP6NL, USP7, USP9Y, UTP23, UTY, UVSSA, UXS1, VCL, VEGFA, VGLL3, VMP1, VOPP1, VPS13D, VPS26A, VPS37A, VSIG10, VWA8, VWF, WAC, WAPL, WARS1, WASF3, WBP1L, WBP4, WDR13, WDR27, WDR41, WDR43, WIPI1, WLS, WSB1, WTAP, WTIP, WWOX, WWP2, WWTR1, XAF1, XPO1, XRCC5, XRN1, XRN2, XYLT1, YAF2, YBX3, YME1L1, YTHDC1, YTHDC2, YTHDF2, YWHAE, YY1AP1, ZBTB16, ZBTB21, ZBTB38, ZC3H15, ZC3HAV1, ZC4H2, ZCCHC2, ZCCHC24, ZCCHC8, ZDBF2, ZDHHC2, ZDHHC21, ZEB1, ZEB2, ZFAND3, ZFAND5, ZFAND6, ZFC3H1, ZFP36L1, ZFY, ZFYVE28, ZHX2, ZHX3, ZMAT1, ZMAT3, ZNF141, ZNF235, ZNF24, ZNF263, ZNF274, ZNF280D, ZNF331, ZNF362, ZNF365, ZNF385B, ZNF451, ZNF462, ZNF516, ZNF536, ZNF586, ZNF609, ZNF611, ZNF618, ZNF638, ZNF652, ZNF654, ZNF704, ZNF75D, ZNF782, ZNF81, ZNRF2, ZNRF3, ZSWIM5
Column: 41598_2024_71888_MOESM1_ESM.xlsx-Table_4-Genes

Genes (1966): AAK1, AASS, AATF, ABCA1, ABCA2, ABCA3, ABCA6, ABCA8, ABCB1, ABCC5, ABCC9, ABCD3, ABHD12, ABHD17B, ABL1, ABL2, ABTB2, ACACB, ACAP3, ACBD6, ACER3, ACSBG1, ACSL1, ACSL3, ACSS1, ACTB, ACTN4, ACYP2, ADAM10, ADAM9, ADAMTS1, ADAMTS19, ADAMTS4, ADAMTS9, ADAMTSL3, ADAP1, ADARB2, ADCK1, ADCY3, ADCY5, ADD1, ADGRB3, ADGRD1, ADGRL3, ADGRV1, ADIPOR2, ADK, AFDN, AFF3, AFF4, AFG2A, AFMID, AFTPH, AGAP1, AGAP3, AGK, AGMO, AGO1, AGO3, AGPAT4, AGPS, AGTPBP1, AHCYL2, AHI1, AIF1L, AJAP1, AK5, AKAP11, AKAP12, AKAP13, AKAP6, AKAP7, AKAP9, AKIRIN1, AKT2, AKT3, ALCAM, ALDH3A2, AMBRA1, AMER2, AMOTL2, AMZ1, ANAPC16, ANAPC5, ANK2, ANK3, ANKAR, ANKIB1, ANKRD10, ANKRD12, ANKRD17, ANKRD18A, ANKRD28, ANKRD36B, ANKRD36C, ANLN, ANO2, ANO4, ANO6, AOAH, AOPEP, AP3B1, APBA1, APBA2, APBB1, APBB2, APCDD1, APIP, APLP1, APOD, APOLD1, APPBP2, AQR, ARB2A, AREL1, ARFGEF3, ARFIP1, ARGLU1, ARHGAP1, ARHGAP10, ARHGAP17, ARHGAP21, ARHGAP22, ARHGAP26, ARHGAP29, ARHGAP35, ARHGAP42, ARHGAP6, ARHGEF11, ARHGEF12, ARHGEF3, ARHGEF37, ARID1A, ARID2, ARID4A, ARID4B, ARID5B, ARL15, ARL17A, ARL17B, ARMC8, ARMH3, ARMH4, ARNT2, ARRDC2, ARSB, ARSI, ASAP1, ASAP2, ASPA, ASPHD1, ASPSCR1, ASTN2, ASXL1, ASXL2, ATAD3C, ATF7IP, ATG10, ATG2B, ATG4B, ATG4C, ATG7, ATL1, ATOSA, ATP10A, ATP10B, ATP11A, ATP13A3, ATP1A1, ATP1B1, ATP1B3, ATP2B1, ATP2B4, ATP6V0B, ATP6V0D1, ATP6V1H, ATP8A1, ATP9A, ATRN, ATRX, ATXN10, ATXN2, ATXN3, ATXN7L1, AUTS2, AVEN, AXL, AZIN2, B2M, B4GALT5, BABAM2, BACE1, BACE2, BACH2, BAG3, BANP, BAZ2B, BBS9, BCAS1, BCAS3, BCAT1, BCKDHB, BCL2, BCL6, BCL7C, BCLAF1, BHLHE40, BICRAL, BIRC6, BLZF1, BMP2K, BMPR1A, BMPR2, BNIP3L, BOK, BORCS5, BRAF, BRMS1L, BRWD1, BRWD3, BSG, BTAF1, BTBD10, BTBD2, BTBD3, BTBD9, BTD, BTRC, C10orf90, C11orf96, C12orf76, C1GALT1, C1QTNF1, C1orf198, C21orf91, C2CD3, C2CD5, C6orf62, C6orf89, C9orf153, CA2, CACHD1, CACNA1C, CADM1, CADM2, CADM4, CADPS2, CALCOCO1, CALCOCO2, CALD1, CALN1, CAMK1D, CAMK2D, CAMK2N1, CAMTA1, CAPRIN1, CAPZB, CARF, CARNMT1, CARNS1, CAST, CASTOR2, CATSPER2, CBFB, CBX5, CCDC186, CCDC200, CCDC3, CCDC30, CCDC59, CCDC7, CCDC85A, CCDC88A, CCDC91, CCDC92, CCNH, CCNL1, CCP110, CCSER2, CD164, CD22, CD44, CD47, CD55, CD9, CDC14B, CDC42BPA, CDC42EP1, CDC42SE2, CDH11, CDH19, CDH2, CDH20, CDH8, CDIN1, CDK13, CDK17, CDK19, CDK5RAP3, CDKAL1, CDKL1, CDKN1C, CEBPD, CECR2, CELF1, CELSR2, CEP112, CEP120, CEP128, CEP192, CEP63, CEP70, CEP97, CERCAM, CERS4, CES4A, CFAP161, CFDP1, CFH, CFLAR, CHADL, CHCHD6, CHD1, CHD6, CHD8, CHD9, CHODL, CHORDC1, CHRM5, CHST3, CIRBP, CLASP1, CLASP2, CLASRP, CLCA4, CLCN4, CLCN7, CLDN5, CLDND1, CLEC16A, CLEC2A, CLIC4, CLIP4, CLMN, CLSTN1, CMC1, CMC2, CMTM4, CMTM8, CNDP1, CNKSR3, CNN3, CNNM2, CNOT4, CNOT6, CNP, CNST, CNTN1, CNTN2, CNTNAP2, CNTNAP3, CNTNAP4, COA1, COBL, COBLL1, COG6, COL16A1, COL4A1, COL4A2, COL4A3, COL4A4, COL4A5, COLEC12, COLGALT2, COMMD1, COMMD10, COPA, CORO1C, CORO2B, CP, CPE, CPEB1, CPEB2, CPEB4, CPM, CPNE8, CPPED1, CPQ, CPSF6, CRADD, CRB1, CREB1, CREB5, CREBBP, CREM, CRIM1, CRIP2, CRISPLD2, CRLS1, CROCC, CRPPA, CRTC1, CRYAB, CSF3, CSMD1, CSMD3, CSNK1A1, CSPG4, CSPP1, CSRP1, CSTPP1, CTBP1, CTNNA1, CTNNA2, CTNNA3, CTNNBL1, CTNND2, CTTNBP2, CUEDC1, CUL3, CUX1, CWC27, CXADR, CXXC4, CYLD, CYP20A1, CYP7B1, CYTH1, D2HGDH, DAAM2, DCAF10, DCAF17, DCAF7, DCC, DCUN1D1, DDX10, DDX17, DEAF1, DENND11, DENND1A, DENND2A, DENND3, DENND4A, DENND5A, DENND5B, DEPTOR, DGCR2, DGKD, DGKI, DHCR24, DHCR7, DHX30, DIP2B, DIP2C, DIPK1A, DIPK2A, DIPK2B, DIS3L2, DISC1, DIXDC1, DLC1, DLG1, DLG2, DLGAP1, DMD, DMTF1, DNAJB1, DNAJB2, DNAJC1, DNM3, DNMT3A, DOCK1, DOCK10, DOCK5, DOCK6, DOCK9, DPF3, DPP10, DPP6, DPY30, DPYD, DPYSL2, DPYSL5, DRC8, DSCAML1, DST, DSTYK, DTNA, DTNB, DTWD1, DTX4, DUSP1, DUSP10, DUSP16, DYNC1I1, DYNC1I2, DYNLL1, DYNLL2, DYNLRB1, EBF1, ECE1, EDA, EDIL3, EDNRA, EEF1D, EEFSEC, EEPD1, EFHD1, EFL1, EGFL7, EGLN3, EHBP1, EHMT1, EIF2B3, EIF4E2, EIF4G3, ELF2, ELL2, ELMO1, ELOVL5, ELOVL7, ELP4, EMC10, EML2, ENDOD1, ENOX1, ENOX2, ENPEP, ENPP6, EP400, EPAS1, EPB41L2, EPB41L4B, EPC1, EPC2, EPHB2, EPS15L1, EPS8, ERBB4, ERBIN, ERCC6, ERG, ERI3, ERMN, ERO1A, ESRRG, ESYT2, ETNK1, ETS1, ETV6, EVA1C, EVI5, EVI5L, EXOC2, EXOC4, EXOC6, EXOC7, EXOSC6, EXTL3, EYA3, EZH1, FA2H, FAF1, FAIM2, FAM107B, FAM120B, FAM120C, FAM135B, FAM13C, FAM168A, FAM174B, FAM193B, FAM221A, FAM222A, FAM222B, FAM234A, FANCL, FAR1, FARS2, FASTK, FAT4, FAXDC2, FBH1, FBN1, FBXL20, FBXL7, FBXO21, FBXO42, FBXO7, FBXW11, FBXW4, FBXW7, FCHSD2, FEM1C, FERRY3, FEZ1, FGD4, FGF1, FGF14, FGFR1, FGFR2, FHIT, FIGN, FKBP5, FKBP8, FKTN, FLI1, FLNA, FLT1, FMNL2, FMNL3, FN1, FNBP1, FNDC3A, FNDC3B, FOLH1, FOS, FOSL2, FOXJ3, FOXN2, FOXO3, FOXP1, FRK, FRMD3, FRMD4B, FRMD5, FRS2, FRYL, FTCDNL1, FTH1, FTO, FUBP1, FUS, FUT8, FXR1, FYN, GAB1, GAB2, GABPB2, GADD45B, GAK, GALK2, GALNT1, GALNT10, GALNT13, GALNT15, GALNT18, GALNT6, GALNT7, GAPDH, GAREM1, GAS7, GATB, GATM, GBA1, GBF1, GCA, GCC2, GDAP1, GDI1, GFAP, GGA1, GGT5, GGT7, GIGYF1, GLCE, GLDN, GLG1, GLIS3, GLS, GLTP, GLUL, GMCL1, GMDS, GNAI1, GNAI3, GNAO1, GNAQ, GNAZ, GNG7, GOLGA3, GOLGA4, GOLGA7, GOLGB1, GOLM2, GOLPH3, GPATCH2L, GPATCH8, GPI, GPM6A, GPM6B, GPR135, GPR137C, GPR37, GPRC5B, GPX3, GRB10, GRB2, GREB1L, GRIA3, GRIA4, GRID1, GRID2, GRK3, GRM3, GRM8, GSN, GTF2F2, GTF2H2, GTF2H2C, GTF2I, GTF2IRD1, H2AC6, HBP1, HBS1L, HDAC11, HDAC9, HECW2, HEPACAM, HERC4, HERPUD2, HES4, HEXD, HHIP, HIBADH, HIF1A, HIP1, HIPK2, HIPK3, HIVEP1, HIVEP2, HLA-B, HLA-E, HLCS, HMGB1, HMGCS1, HMGN3, HNRNPA2B1, HNRNPA3, HNRNPC, HNRNPD, HNRNPDL, HNRNPU, HP1BP3, HS3ST5, HSD17B12, HSP90AA1, HSP90AB1, HSPA1A, HSPA1B, HSPA4L, HSPB1, HSPD1, HSPE1-MOB4, HSPH1, HYCC1, IBTK, IFI16, IFITM2, IFITM3, IFNGR1, IGF1R, IGFBP4, IGFBP7, IGSF11, IL1R1, IL1RAPL1, IL4R, IL6R, IL6ST, IMMP2L, INF2, ING5, INPP5A, INPP5F, INSIG1, INSR, INSYN2B, INTS1, INTS11, INTS4, INTS6, INTS7, IP6K1, IP6K2, IPO13, IQCJ-SCHIP1, IQCK, IQGAP1, IRAK2, IRAK3, IREB2, IRS2, ISYNA1, ITFG1, ITGA1, ITGA2, ITGAV, ITIH5, ITM2B, ITPK1, ITPKB, ITPR2, ITSN1, IWS1, JADE2, JADE3, JAG1, JAK1, JAKMIP2, JAM3, JARID2, JAZF1, JUNB, JUND, KALRN, KANK1, KANK3, KANSL1, KANSL1L, KAT2A, KAT6B, KATNAL1, KAZN, KCNAB1, KCNE4, KCNH1, KCNH8, KCNJ10, KCNK1, KCNK10, KCNMB4, KCNT2, KCTD8, KDM3A, KDM4B, KDM5D, KDM6A, KHDRBS1, KHDRBS3, KIAA0319L, KIAA0930, KIAA1755, KIAA1958, KIF13A, KIF13B, KIF19, KIF1A, KIF1B, KIF2A, KIF5B, KIF5C, KIF6, KIFC3, KIRREL3, KLF3, KLF6, KLF7, KLF9, KLHDC10, KLHL24, KLHL29, KLHL4, KLHL42, KLHL5, KLHL8, KLRD1, KMT2C, KMT5B, KNOP1, KRCC1, KRIT1, L3MBTL4, LAMA2, LAMA4, LAMP1, LANCL1, LARP1, LARP6, LARS1, LATS1, LCOR, LCORL, LDLRAD3, LDLRAP1, LEF1, LENG8, LGR4, LHFPL2, LHFPL3, LHPP, LIFR, LIMCH1, LIMS2, LIN52, LINGO1, LIPA, LITAF, LMBRD1, LMO7, LMTK1, LNPK, LPAR1, LPCAT2, LPGAT1, LPP, LRCH1, LRIG1, LRP1B, LRP2, LRP4, LRPPRC, LRRC1, LRRC37A3, LRRC4C, LRRC8B, LRRTM2, LSAMP, LTBP1, LUC7L3, LURAP1L, LUZP2, LYRM4, LZTS1, MACF1, MACROH2A1, MAD1L1, MAFF, MAFK, MAG, MAGED1, MAGI1, MAGI2, MAGI3, MAL, MAN1A2, MAN2A1, MANBA, MAP2K4, MAP3K2, MAP3K20, MAP3K5, MAP4K3, MAP4K4, MAP4K5, MAPK10, MAPK8, MAPK8IP3, MAPKAP1, MAPRE2, MAPT, MARCKSL1, MARK2, MAST3, MAST4, MAVS, MBNL2, MBOAT2, MBP, MBTD1, MCAM, MCC, MCCC1, MCF2L2, MCPH1, MCRIP1, MCTP1, MDGA2, MECOM, MECP2, MED13, MED13L, MED27, MEF2A, MEF2C, MEGF10, MEGF9, MEIS1, METTL25, MFAP3L, MFSD12, MFSD6, MGA, MGAT5, MGMT, MIB1, MICAL3, MICALL2, MICU1, MICU3, MID1IP1, MIDN, MINDY2, MIPOL1, MITF, MKLN1, MLLT10, MND1, MOB3B, MOBP, MON2, MOSMO, MPDZ, MPRIP, MPST, MRPL1, MRPS31, MRTFB, MSANTD2, MSH3, MSI2, MSL2, MSMO1, MSRA, MT-ATP6, MT-CO1, MT-CO3, MT-ND1, MT-ND2, MT-ND3, MT-ND4, MT2A, MT3, MTA3, MTCH1, MTCL2, MTDH, MTFR1, MTHFD2L, MTM1, MTMR10, MTMR2, MTMR3, MTREX, MTSS1, MTURN, MTUS1, MTX2, MVB12B, MVP, MYEF2, MYL9, MYO10, MYO1B, MYO1D, MYO5A, MYO6, MYO9A, MYOF, MYSM1, N4BP1, N4BP2L2, NAA25, NACC2, NALCN, NAMPT, NAPEPLD, NARS2, NAV1, NAV2, NAV3, NBDY, NBEA, NBPF1, NCAM1, NCAM2, NCBP3, NCKAP1, NCKAP5, NCOA1, NCOA2, NCOA5, NCOA6, NDE1, NDFIP1, NDFIP2, NDRG1, NDRG2, NDRG3, NDUFA10, NDUFAF2, NDUFAF6, NDUFS7, NDUFV1, NECTIN1, NEDD4L, NEGR1, NEK1, NEMF, NENF, NEO1, NF1, NFAT5, NFATC3, NFATC4, NFE2L2, NFIA, NFIX, NFKB1, NFKBIA, NFKBIZ, NFYC, NHS, NID1, NIN, NINJ2, NIPAL3, NKAIN1, NKAIN2, NKTR, NKX6-2, NLGN1, NLGN3, NLK, NOL4L, NOP58, NOS1AP, NOTCH3, NPAS2, NPAS3, NPC1, NPEPPS, NPIPB5, NPRL3, NPTN, NR2C2, NR3C1, NR6A1, NRF1, NRG3, NRXN1, NSD1, NSD3, NSF, NSMCE2, NT5DC1, NTM, NTNG2, NTRK3, NUAK1, NUDCD3, NVL, NXN, NXPE3, OAZ2, OGA, OLA1, OSBPL1A, OSBPL9, OSMR, OTUD5, OTUD7A, P2RX7, P2RY14, P3H2, P4HA1, PAAF1, PABPN1, PACC1, PACS1, PACS2, PADI2, PAFAH1B1, PAG1, PALM2AKAP2, PALS1, PAM, PAN3, PARD3, PARVB, PBRM1, PBX1, PCBP3, PCBP4, PCDH10, PCDH11Y, PCDH17, PCDH7, PCDH9, PCED1A, PCGF5, PCMTD2, PCNX4, PCSK6, PCYT1B, PDCD6IP, PDE10A, PDE1C, PDE3A, PDE4B, PDE4D, PDE4DIP, PDE5A, PDE6D, PDE7A, PDE7B, PDE8A, PDGFRB, PDIA2, PDK1, PDLIM5, PDPR, PDS5A, PDS5B, PDSS2, PDZD8, PDZRN3, PEAK1, PEBP1, PECAM1, PER1, PER3, PEX3, PEX5L, PFKFB3, PGAP1, PGBD5, PGK1, PHACTR3, PHACTR4, PHC2, PHF14, PHF20, PHF20L1, PHF21A, PHGDH, PHIP, PHLDB1, PHLPP1, PHTF2, PHYKPL, PI16, PI4KB, PIBF1, PICALM, PIEZO2, PIGK, PIGT, PIGU, PIK3C2B, PIK3R1, PIP4K2A, PIP5K1B, PIR, PITPNC1, PKD1, PKN2, PKNOX1, PKP4, PLA2G4C, PLAAT3, PLCB4, PLCE1, PLCL1, PLCXD1, PLD1, PLD3, PLD5, PLEKHA7, PLEKHG1, PLEKHG3, PLEKHH1, PLEKHM3, PLOD2, PLP1, PLPP1, PLPPR1, PLSCR1, PLSCR4, PLXDC2, PLXNB1, PMS1, PNISR, PNPLA6, POC1B, POLR2F, POLR3B, PPA1, PPFIA1, PPFIA2, PPFIBP2, PPHLN1, PPIP5K2, PPM1B, PPM1D, PPM1H, PPP1R12B, PPP1R21, PPP1R9A, PPP2R2A, PPP2R2C, PPP2R5E, PPP3CA, PPP6R2, PREPL, PREX1, PREX2, PRICKLE2, PRIM2, PRKACB, PRKAR2A, PRKCA, PRKCE, PRKCH, PRKD1, PRKDC, PRKG1, PRKN, PRMT7, PRNP, PRP4K, PRPF38B, PRPF40B, PRPSAP1, PRR14L, PRR5L, PRRC2C, PRTFDC1, PRUNE2, PSAP, PSAT1, PSD3, PSEN1, PSMF1, PSPH, PTAR1, PTBP2, PTEN, PTGES3, PTH1R, PTK2, PTOV1, PTP4A2, PTP4A3, PTPN11, PTPN12, PTPN13, PTPRA, PTPRB, PTPRD, PTPRE, PTPRG, PTPRJ, PTPRM, PTPRS, PTS, PUM2, PUM3, PWWP2A, PXK, QDPR, QKI, QTRT1, R3HDM2, RAB10, RAB11B, RAB11FIP4, RAB14, RAB1A, RAB21, RAB27A, RAB28, RAB30, RAB31, RAB40B, RAB5B, RABGAP1, RABL6, RAD18, RAD51B, RAF1, RAI14, RALA, RALBP1, RALGPS1, RAMP1, RANBP17, RANGAP1, RAP1B, RAP1GDS1, RAPGEF4, RAPGEF5, RASA3, RASAL2, RASGRF1, RASGRP3, RASSF8, RBFOX1, RBM10, RBM14-RBM4, RBM19, RBM25, RBM26, RBM39, RBM6, RBMS1, RBMS2, RBMS3, RBPMS, RC3H1, RC3H2, RCAN1, RCAN2, RECK, REEP3, RELL1, RELN, REPS2, RERE, RETREG1, RETREG3, REV3L, RFTN1, RFTN2, RFX3, RFX7, RGCC, RGL1, RGL3, RGS6, RGS7, RHBDD1, RHBDL3, RHOB, RHOBTB1, RHOJ, RHOQ, RHOT1, RIC8B, RIN2, RLF, RMND5A, RNF10, RNF111, RNF125, RNF130, RNF141, RNF144A, RNF144B, RNF152, RNF157, RNF220, RNF24, RNF38, RNGTT, RNLS, RNMT, RNPC3, ROBO2, ROGDI, ROR1, RPGR, RPL37A, RPRD2, RPS6KA2, RPS6KC1, RSRP1, RSU1, RTKN, RTN1, RTN3, RTN4, RUFY2, RUNX1T1, RYBP, S100B, SAE1, SALL1, SAMD12, SAMD4A, SAMD4B, SAMHD1, SARAF, SASH1, SAT1, SAV1, SBF2, SCAI, SCARB1, SCD, SCD5, SCFD2, SCN8A, SDCCAG8, SEC14L5, SECISBP2L, SEL1L, SELENOO, SELENOP, SELENOW, SEM1, SEMA3B, SEMA3C, SEMA4D, SEMA5A, SENP7, SERGEF, SERINC5, SESTD1, SETD5, SF1, SF3B1, SFPQ, SFSWAP, SGCD, SGCZ, SGIP1, SGK1, SGMS1, SGPP1, SGTA, SH2B1, SH3BP4, SH3BP5, SH3D19, SH3GL3, SH3KBP1, SH3PXD2B, SH3RF1, SH3TC2, SH3YL1, SHC2, SHLD1, SHROOM1, SHROOM4, SHTN1, SIK2, SIL1, SIPA1L2, SIPA1L3, SKIC3, SLC10A7, SLC11A2, SLC19A1, SLC1A1, SLC1A2, SLC1A3, SLC22A15, SLC22A17, SLC22A23, SLC22A3, SLC24A2, SLC25A13, SLC25A17, SLC25A18, SLC25A26, SLC25A29, SLC25A36, SLC25A48, SLC27A1, SLC27A6, SLC2A3, SLC30A10, SLC30A4, SLC35F3, SLC38A10, SLC38A11, SLC44A1, SLC48A1, SLC5A11, SLC6A1, SLC6A12, SLC6A13, SLC6A17, SLC6A6, SLC6A8, SLC7A11, SLC7A5, SLC9A9, SLCO1A2, SLCO3A1, SLCO4A1, SLIT2, SLIT3, SLTM, SLX4IP, SMAD2, SMAD9, SMARCA2, SMARCA4, SMARCC1, SMCHD1, SMG6, SMG7, SMOC1, SMTN, SMYD3, SNAP23, SND1, SNORC, SNRNP70, SNX2, SNX24, SNX27, SNX30, SNX9, SOBP, SOCS7, SORBS1, SORBS2, SORL1, SORT1, SOX10, SOX2, SOX5, SOX8, SP4, SPAG9, SPARCL1, SPART, SPAST, SPATA6, SPATS2L, SPIN1, SPOCK1, SPOCK3, SPOP, SPOPL, SPP1, SPRED1, SPTBN1, SPTLC2, SRBD1, SRCIN1, SREBF1, SRGAP1, SRGAP2, SRGN, SRPRB, SRRM1, SRRM2, SRSF6, SSBP2, SSBP3, SSH2, ST13, ST18, ST3GAL5, ST6GALNAC3, STAG1, STAG2, STARD9, STAT3, STAU1, STIM2, STK3, STK39, STMN4, STOM, STRBP, STX8, STXBP6, STYXL1, SUCLA2, SUFU, SUMF1, SUN2, SUPT3H, SVEP1, SVIL, SVIP, SYMPK, SYNDIG1, SYNE1, SYNE2, SYNE3, SYNJ1, SYNJ2, SYT14, SYT9, SYTL2, TACC1, TAF1, TAF1D, TAF3, TAF4, TAGLN, TAGLN2, TANC2, TANGO6, TAOK1, TBC1D1, TBC1D12, TBC1D15, TBC1D19, TBC1D5, TBCB, TBCD, TBL1X, TBL1XR1, TBX2, TCF12, TCF20, TCF7L2, TEAD1, TECR, TENM3, TENT4B, TERF2IP, TET3, TF, TFCP2, TFEB, TFPI, TGM2, THADA, THEM4, THOC2, THSD4, THSD7A, TIAM1, TIMM23B, TIMP1, TIMP3, TJAP1, TJP1, TLE4, TLK1, TLN2, TM7SF2, TMCC1, TMCC2, TMEFF2, TMEM123, TMEM125, TMEM132C, TMEM144, TMEM151A, TMEM161B, TMEM165, TMEM178A, TMEM235, TMEM245, TMEM260, TMEM63A, TMEM63B, TMEM64, TMEM98, TMSB10, TMTC1, TMTC2, TMTC3, TMTC4, TNIK, TNKS, TNRC6B, TNRC6C, TNS1, TOGARAM1, TOP1, TOX3, TPCN1, TPD52, TPPP, TPRN, TPST1, TPT1, TPTEP2-CSNK1E, TRA2A, TRAFD1, TRAPPC12, TRAPPC9, TRIM2, TRIM59, TRIO, TRIP12, TRIQK, TRPC1, TRPC4, TRPC4AP, TRPM6, TRPS1, TRRAP, TSC1, TSC22D1, TSC22D2, TSGA10, TSHZ2, TSLIG1, TSNARE1, TSPAN5, TTBK1, TTC1, TTC14, TTC27, TTC7A, TTC7B, TTI1, TTL, TTLL11, TTLL7, TTLL9, TTYH1, TTYH2, TUBA1A, TULP3, TULP4, TXNDC16, TXNL1, TYW1B, UACA, UBA6, UBAC2, UBAP1L, UBAP2, UBC, UBE2B, UBE2D3, UBE2E1, UBE2E2, UBE2G2, UBE2H, UBE2R2, UBE2Z, UBE3A, UBE3D, UBE4A, UBE4B, UBN2, UBR2, UBR3, UBR5, UBXN2A, UGGT1, UGT8, ULK2, UMAD1, UNC5C, UNC79, UNK, URI1, USP12, USP15, USP31, USP32, USP33, USP34, USP39, USP47, USP53, USP9X, USP9Y, UTP23, UTRN, UTY, UVSSA, VAPA, VARS2, VEGFA, VEZF1, VKORC1L1, VMP1, VPS13B, VPS13D, VPS35L, VPS50, VPS8, VRK2, VSTM2B, VTA1, VTI1A, VWA8, VWF, WAC, WASHC1, WASHC5, WDFY2, WDFY3, WDPCP, WDR27, WDR6, WDR7, WDR70, WDR82, WDTC1, WHRN, WIPF1, WIPF2, WNK1, WSB1, WWC2, WWOX, WWP2, WWTR1, XPO1, XPO4, XPO6, XRN1, XRRA1, YAE1, YBX3, YEATS2, YPEL2, YPEL3, YTHDC1, YTHDC2, YWHAQ, YWHAZ, ZBED5, ZBTB16, ZBTB38, ZBTB44, ZBTB7A, ZC3H6, ZC4H2, ZCCHC24, ZDHHC11, ZDHHC11B, ZDHHC14, ZDHHC17, ZDHHC20, ZDHHC9, ZEB1, ZEB2, ZER1, ZFAND3, ZFAND5, ZFHX3, ZFHX4, ZFTRAF1, ZHX2, ZHX3, ZIC1, ZKSCAN1, ZMIZ1, ZMYM2, ZMYND11, ZMYND8, ZNF146, ZNF236, ZNF248, ZNF251, ZNF276, ZNF281, ZNF292, ZNF337, ZNF33A, ZNF358, ZNF365, ZNF397, ZNF431, ZNF438, ZNF444, ZNF451, ZNF462, ZNF521, ZNF532, ZNF536, ZNF565, ZNF608, ZNF609, ZNF621, ZNF638, ZNF644, ZNF652, ZNF704, ZNF708, ZNF710, ZNF721, ZNF75A, ZNF782, ZNF783, ZNRF2, ZSWIM5, ZSWIM6, ZYG11B
Column: 41598_2024_71888_MOESM1_ESM.xlsx-Table_5-Genes

Paper: PMC11385648 (part 1 of 2)
